Gene lists read by software from the paper's tables and supplementary files (Rummagene). Names were converted to human gene symbols, whatever the organism studied; row order is not kept.

Genes (47): OR51B5, POTEJ, LTBP1, ZFP2, ITPRID1, ZSCAN5A, CHST9, MGAT4C, NALCN, PADI4, TENM3, STON1-GTF2A1L, ZNF521, SATB2, SCN3A, MYO9A, ALG1L2, WDR47, AKT3, GALNTL6, CIMIP6, EFNA5, CNTN5, CTDSPL, GALK2, ETV6, STYXL1, SOX5, EYS, SLC35F3, FAM149A, RIC1, WWOX, DPP10, MAML2, IPCEF1, ZAN, SLC24A2, TGFBR3, AKAP13, APOBEC1, GDAP1, SGK1, TRIM48, ATXN2, AKAP6, SDK1
Column: 12864_2023_9903_MOESM10_ESM.xlsx-161_subthreshold_deletions-Unnamed_8; 12864_2023_9903_MOESM9_ESM.xlsx-supplementary_table_S5-Unnamed_17
Caption: we discovered 161 Trait-Associated copy number Deletions (TADs) in the two cohorts (Supplementary table **S6**)  Supplementary Material 10

Genes (51): PADI4, ZSCAN5A, ITPRID1, EFNA5, CNTN5, ATXN2, OR51B5, SOX5, SDK1, CIMIP6, CHST9, WDR47, LTBP1, POTEJ, STYXL1, TENM3, EYS, ZNF521, SATB2, DPP10, SLC35F3, MAML2, TRIM48, STON1-GTF2A1L, ZAN, GALK2, AKT3, ALG1L2, SGK1, ETV6, TGFBR3, GDAP1, CTDSPL, NALCN, ELFN2, FILIP1L, IPCEF1, GTF2A1L, SLC24A2, MYO9A, AKAP13, CMSS1, GALNTL6, RIC1, SCN3A, AKAP6, FAM149A, APOBEC1, ZFP2, MGAT4C, WWOX
Column: 12864_2023_9903_MOESM10_ESM.xlsx-detailed_gene_annotation-Unnamed_8
Caption: we discovered 161 Trait-Associated copy number Deletions (TADs) in the two cohorts (Supplementary table **S6**)  Supplementary Material 10

Paper: PMC10729411
